Paper: PMC4711348
Gene lists read by software from the paper's tables and supplementary files (Rummagene). Names were converted to human gene symbols, whatever the organism studied; row order is not kept.

Column: v1.xml-Table_1-Gene
Genes (11): SDHA, NF1, SDHD, SDHC, SDHB, TMEM127, EPAS1, RET, SDHAF2, VHL, MAX

Column: v1.xml-Table_1-Syndrome
Genes (7): ELL, SDHB, SDHC, SDHD, SDHAF2, VHL, NF1
